Source: Rummagene, which extracts columns of genes from supplementary tables. Genes are given as human symbols even where the study used another organism, and not in the table's order.

Genes (154): ARF1 FSTL1 PTHLH NECTIN3 CTHRC1 CNTN3 NTNG2 PSAP ST6GAL1 SLIT3 GNAS NRXN3 CCK COL26A1 NRG4 FABP5 NTRK3 BCAN TAC1 FSTL5 CALCB VCAN VEGFA NGF LIN7C ALKAL2 FGF10 NPY CNTN4 IL34 SLITRK3 POSTN NFASC DCN EFNB2 JAM2 SEMA4F BMP3 NRG2 VEGFC HSP90AA1 NRG3 OLFM2 NLGN3 ADAM12 CNTN1 CGN PAM SEMA6B TNR NPTX2 EGF PGF TIMP3 ADAM15 NTNG1 FGF14 MEGF10 CALM1 HAPLN1 LAMB1 DSCAM GAS6 SEMA4A ALCAM SLIT1 AGRN SLITRK1 ADAM17 SEMA5A FGF1 WNT5A LGI3 SEMA6A NRXN2 FGF13 FGF9 ADAM9 COL4A1 LRPAP1 RIMS2 SORBS1 SERPINE2 VCL AFDN COL14A1 SLITRK5 SEMA3E HGF PNOC PDGFA NRXN1 NXPH2 CALM2 GNAI2 NLGN1 LGI2 NLGN2 INHA EFNA5 RGMA LRRC4B IGF1 APOO RELN ADAM2 CALM3 MAML2 CNMD IL1RAPL1 CNTN2 NTN4 COL4A2 LAMA1 ADAM23 ADAM10 COL6A5 PDAP1 APP LRIG2 FNDC5 NELL2 FGF12 VIP NRG1 L1CAM GAD1 BDNF SEMA3A NCAM1 LAMA3 SST NXPH1 EDIL3 RTN4 RGMB FAM3C TNC CNTN6 COL19A1 SEMA3C LAMA4 RIMS1 CADM3 SPON1 CCL25 COL5A2 LGI1 WNT5B PTN LGALS8 LRIG1 ADAMTS3 SLIT2
Column: 41380_2024_2528_MOESM6_ESM.xlsx-Sheet1-ligand_complex

Genes (167): PLXNA3 SDK2 INSR BEX3 PTPRG LGR4 SDC2 ITGA7 VLDLR PTPRA ABCA1 EPHB6 SORCS3 TSPAN5 ADGRL1 CCKBR SORCS2 OPRL1 KIDINS220 TSPAN12 GPC1 EPHB2 PDGFRB GPNMB NLGN1 FGFR1 GFRA1 TYRO3 UNC5A APLP2 NOTCH2 IGF1R NRXN1 PDE1A PTPRS EPHA3 AR LRP1 PTPRK TGFBR2 ALK NPTXR ROR2 SORT1 TRPC3 SORL1 OPRM1 CACNA1C GLRA2 VANGL2 ITGAV ADGRA2 GRM5 EGFR DAG1 APP KCNQ3 GRM3 ITGB1 LRP8 RXRA STX1A CNR1 EPHB1 LDLR APLP1 LRRC4C FAP VIPR1 MAGED1 TGFBR3 DCC TNFRSF21 ITGA9 NRP2 LRRTM2 PDE1C HTR2C BMPR1B ADCY1 CADM1 KCNQ5 ATP1A3 PLXNA4 PLXNA2 SCN8A PTPRD NPY5R ROR1 RAMP1 PTPRF ITGA4 NPR3 FZD3 ADRB1 ADCY9 GRM7 EPHA10 ANTXR1 LTK UNC5B SCN5A GRIN2B ADAM23 ACVR1 GRM4 NRCAM NCSTN NTRK2 ROBO2 ADCY7 RYK GRM1 FGFR2 ENPEP ADORA1 ERBB4 ADCY8 EPHA7 NECTIN2 ROBO1 NRXN2 PTPRU IL1RAPL2 ITGA3 OPRD1 PTK7 EPHA6 PLXNA1 CNTN1 CHRM3 CD47 DIP2A IGDCC4 CDH10 TRPC5 EPHA5 ROBO3 P2RY12 CNTN5 NEO1 GPR83 LRP6 VIPR2 ITGA6 NCAM2 NLGN3 EPHA4 LINGO1 DDR1 CCBE1 NPY1R ADCYAP1R1 CHL1 PTPRZ1 CRHR1 SLC17A7 ADAM22 IGF2R NLGN2 CFTR ACVR2B NETO2 DRD2 NRP1 MET NRXN3
Column: 41380_2024_2528_MOESM6_ESM.xlsx-Sheet1-receptor_complex

Paper: PMC11449791
